Paper: PMC12273355
Source: Rummagene, which extracts columns of genes from supplementary tables. Genes are given as human symbols even where the study used another organism, and not in the table's order.

Column: 12882_2025_Article_4346.nxml-Table_2-Gene
Genes (9): PKD2, NPHP1, SLC4A1, MKS1, SLC12A3, PKHD1, PKD1, AGTR1, CEP290

Column: 12882_2025_4346_MOESM1_ESM.docx-0-ABCB1
Genes (61): BBS7, BBS10, AGTR1, ATP6V0A4, AR, BICC1, BBS12, AMMECR1, ADA, ALPL, ANKH, ANKS6, ACP5, BBS4, BBS1, AKT2, BRAF, ARL13B, ATRX, AVPR2, AHI1, B9D1, ARL6, AMH, BBS9, APOA1, APOL1, APOE, ADCY10, ATP7B, BANK1, ABCC8, ADAMTS13, BBS5, ALMS1, BDNF, ATP6V1B1, ALG13, BBIP1, BMP7, ANOS1, ANLN, ADAR, B9D2, APRT, BCS1L, ARHGAP24, ANKS3, B2M, BMP4, ACE, ARHGDIA, BSND, BBS2, AGXT, ALDOB, ACTN4, ALG1, AGT, AQP2, AVP

Column: 12882_2025_4346_MOESM1_ESM.docx-0-BUB1B
Genes (60): CEP290, CDKN1B, C8B, CEP41, CC2D2A, CD151, C1QA, CFH, CFB, C1QB, C7, C6, CFI, CBS, CFTR, C4A, CASP10, CD46, CLDN16, COA5, CASR, C5, CFHR3, CEP164, CEP83, CDKN1C, CFHR4, CD44, C9, CDC73, C1R, CD2AP, CLDN19, CLCN5, CEP120, CFHR5, CDC5L, CFHR1, CHD7, CCND1, CDKN1A, C4B, CLCNKB, CLDN10, COL4A3, CFD, CA2, CDKN2B, CLCNKA, CEP55, CFP, C8A, CNNM2, CDKN2C, C2, C3, C1QC, CHD1L, CISD2, C1S

Column: 12882_2025_4346_MOESM1_ESM.docx-0-COL4A4
Genes (61): CUL3, DGKE, CTBP1, ELP1, DGUOK, COX20, DSTYK, COQ9, FCGR2A, FASLG, DZIP1L, EP300, CYP2R1, CYP27B1, EGF, DNASE1, CREBBP, DIS3L2, EVC2, EMP2, CYP24A1, CSPP1, ENPP1, DMP1, FAM20A, EYA1, COQ8A, FAS, FAT1, CTH, FCGR2B, FAH, COX14, COX10, DMGDH, EVC, COX15, COQ7, HYCC1, CTLA4, CRB2, EHHADH, FASTKD2, CUBN, COX6B1, DNASE1L3, DCDC2, COL4A6, COQ4, FAM20C, DPYD, CPT1A, DPYS, COL4A5, COQ6, DHCR7, DYNC2H1, COQ8B, COQ2, EPAS1, CTNS

Column: 12882_2025_4346_MOESM1_ESM.docx-0-FGA
Genes (62): GLI3, FXYD2, GLA, GPC4, HSD17B4, FMO3, HOGA1, INPP5E, ITGB4, HOXA11, HPD, GFRA1, INVS, FGF23, HOXD11, FLG, FLCN, GATA3, ITGA8, IRF5, IFT172, GRIP1, HNF1B, GLB1, GREB1L, FOXC1, HPRT1, FGF18, IFT122, GSN, GALNT3, FN1, G6PC1, IQCB1, ITGA3, IFT140, GANAB, GC, IFT27, FLNB, IFIH1, FOXRED1, GALE, INF2, GPC3, FGF12, FRAS1, GLIS2, IFT80, GPHN, FGF20, GALK1, GDNF, HPSE2, FGFR1, GALT, GRHPR, HGD, FREM2, HOXA13, HNF4A, IFT43

Column: 12882_2025_4346_MOESM1_ESM.docx-0-JAG1
Genes (56): LPIN1, MOCOS, KCNJ10, LRPPRC, MME, MEFV, KANK4, MOCS2, MFGE8, LAMC2, MAPK11, LMX1B, MTRR, MIF, MMAB, LMNA, KIF7, MT-ND4, KANK1, MTHFR, KCNJ1, MOCS1, KIAA0586, LYZ, KRAS, MTR, LCAT, MAGED2, KIF14, TK2, LMBRD1, MMAA, LAMB2, KCNA1, LAMB3, MAMLD1, MAGI2, MT-ND4L, KIAA0753, MT-ND6, KL, MMACHC, MT-ND1, KANK2, LRIG2, MAPKBP1, MKKS, MKS1, KAT6B, MT-ND5, LZTFL1, KCNE5, KLHL3, MEN1, MPV17, MRPS22

Column: 12882_2025_4346_MOESM1_ESM.docx-0-MUC1
Genes (60): PAX6, PEX12, PEX16, NDUFA9, NT5C3A, NDUFA2, NDUFA10, PEX14, NPHP4, PDSS2, NEIL3, PEX3, PKHD1, PLA2R1, NUP93, OCRL, NPHS1, PIGA, NEIL1, PEX1, PKD2, PHEX, MYH9, PEX13, NDUFAF2, PEX5, PBX1, NDUFAF6, NR0B1, NDUFS7, PEX2, NUP107, PMM2, PEX26, PET100, PLCE1, NPHS2, NPHP3, NUP205, PAX2, NDUFS4, NEK1, PEX6, OFD1, NPHP1, PDGFRA, NDUFS3, PEX7, PDSS1, MYO1E, NDUFA12, PKD1, PEPD, PDE6D, PEX19, MMUT, NDUFS8, NEK8, PEX10, NR3C2

Column: 12882_2025_4346_MOESM1_ESM.docx-0-PNP
Genes (62): SLC34A3, SERPING1, RNASEH2B, SCO1, SCNN1B, RPGRIP1L, SLC5A2, SLC3A1, SMARCAL1, RAG2, RUNX2, SLC34A1, SLC4A4, SCP2, SIX2, RNASEH2A, REN, SCNN1A, POLG, SLC37A4, SLC2A9, SLC35A2, RNF216, ROBO2, SLC26A3, PTPN11, NHERF1, SLC12A3, SLC7A9, SLC12A1, SLC1A1, SAA1, RET, SDCCAG8, RNASEH2C, SLC6A19, SARS2, PTPN22, PRPS1, SAMHD1, SLC4A1, SGPL1, SLC36A2, PRG4, SLC22A12, SCARB2, SEC61A1, PTPRO, SALL1, SALL4, SLC2A2, PRKCD, SHOC2, SLC7A7, SIX5, RRM2B, SLC17A5, SCNN1G, SIX1, SLC6A20, SDHA, SLC5A1

Column: 12882_2025_4346_MOESM1_ESM.docx-0-SOX17
Genes (61): VHL, STAR, TRPM6, VDR, TCTN3, TACO1, UPK3A, WDR35, SRD5A2, TRIM32, WDR19, WDR73, STAT4, TSC2, SURF1, TWNK, VPS33B, UPB1, SUCLG1, TSFM, TMEM70, VIPAS39, THSD7A, WFS1, TMEM237, ZNF423, TMEM216, TMEM231, XPO5, THBD, TNXB, XDH, WT1, TRPC6, TNFRSF1A, UQCC2, DYNC2I1, WNT4, SUOX, TTC21B, SUCLA2, TMEM67, DYNC2I2, TRAP1, TSC1, ZMPSTE24, XPNPEP3, TMEM138, WNK4, WDPCP, TCTN1, TCTN2, VANGL1, TTC8, WNK1, TREX1, WAS, UMOD, TNFRSF6B, UMPS, STING1

Column: 12882_2025_4346_MOESM3_ESM.docx-0-Gene
Genes (7): AGTR1, PKD2, CEP290, MKS1, SLC12A3, PKHD1, SLC4A1
